Paper: PMC3316729
Source: Rummagene, which extracts columns of genes from supplementary tables. Genes are given as human symbols even where the study used another organism, and not in the table's order.

Column: M111.014035.nxml--Gene_ID_human
Caption: proteins, of which 94 were found in the autophagosomal cluster for all three stimuli (**Table I**)  Autophagic activity screen in yeast strains defective of the orthologs of the genes encoding for the common autophagosome associated proteinsThe common proteins localizing to autophagosomes of MCF7 cells independent of the stimuliRapamycincAARSANXA4ANXA5ARCN1ARF1ASS1ATICBLVRBC7orf24CACYBPCAPNS1CCT2CCT5CCT8CFL1CHMP6COPZ1CPNE3CRABP2CSTBDSTNEEF1GEEF2ENO1FASNFBP1FKBP4G6PDGABARAPL2GDI2GNB2L1GPIGSRHPRT1HSP90AA1HSP90AB1HSPB1KIAA1609LASP1LGALS3MAP1LC3BMDH1MIFNPNPEPPSPAFAH1B3PCBP1PEBP1PFN1PFN2PGDPHGDHPKM2PPIAPPP3CAPRDX1PRDX2PRDX6PSMA2PSMA3PSMA5PSMA6PSMA7PSMB1PSMB2PSMB3PSMB4PSMB5PSMB6PSMB7PSMC6PSME1PSME2RHEB1RPS21RPSAS100A11S100A13SH3BGRLSQSTM1SRMSTIP1TPD52L2TPI1TUBBTUBB2CTXNTXNRD1UBE1UBE2NWARSYWHABYWHAZZNRF2CAP1VPS35
Genes (94): AARS1, ANXA4, ANXA5, ARCN1, ARF1, ASS1, ATIC, BLVRB, CACYBP, CAP1, CAPNS1, CCT2, CCT5, CCT8, CFL1, CHMP6, COPZ1, CPNE3, CRABP2, CSTB, DSTN, EEF1G, EEF2, ENO1, FASN, FBP1, FKBP4, G6PD, GABARAPL2, GDI2, GGCT, GPI, GSR, HPRT1, HSP90AA1, HSP90AB1, HSPB1, LASP1, LGALS3, MAP1LC3B, MDH1, MEAK7, MIF, NPEPPS, PAFAH1B3, PCBP1, PEBP1, PFN1, PFN2, PGD, PHGDH, PKM, PPIA, PPP3CA, PRDX1, PRDX2, PRDX6, PSMA2, PSMA3, PSMA5, PSMA6, PSMA7, PSMB1, PSMB2, PSMB3, PSMB4, PSMB5, PSMB6, PSMB7, PSMC6, PSME1, PSME2, RACK1, RPS21, RPSA, S100A11, S100A13, SH3BGRL, SQSTM1, SRM, STIP1, TPD52L2, TPI1, TUBB, TUBB4B, TXN, TXNRD1, UBA1, UBE2N, VPS35, WARS1, YWHAB, YWHAZ, ZNRF2
